Source: Rummagene, which extracts columns of genes from supplementary tables. Genes are given as human symbols even where the study used another organism, and not in the table's order.

Genes (515): ABAT ABCA3 ABCA8 ABI3 ACACB ACADM ACADSB ACAT1 ACO1 ACTL6B ACVR1C ADAMTSL3 ADCY1 ADCY5 ADRA1A AIF1L ALDH1L2 ALDH5A1 ALDH9A1 ALKBH5 ALPL ANAPC16 ANGEL1 ANGPTL1 ANPEP AOX1 APBB1 APLP1 APOLD1 ARHGAP24 ARHGEF15 ARID1B ARMCX3 ASB8 ASPA ASPNAT ASTN2 ATCAY ATOH8 ATP1A2 ATP1B2 ATP2A3 ATP5F1A ATP8A1 ATRN AVPR1B BACE1 BACH2 BCL11A BCL2 BEX4 BLTP3A BTG1 BTG2 BTNL9 C16orf89 C22orf39 C5 C6orf120 C6orf89 C7 CACNA1I CACNA2D2 CACNB2 CADPS CAMK2B CAMKK1 CAND2 CAVIN2 CBFA2T3 CBX6 CBX7 CCDC110 CCDC141 CCDC69 CCKBR CCND2 CCNG1 CD300LG CD36 CDO1 CECR2 CELF3 CELF4 CEND1 CEP68 CERK CFD CHGA CHST8 CIRBP CIROZ CITED2 CLDN5 CLN8 CLU CNKSR2 CNOT6L CNTFR COPS3 CRY2 CTNS CTSG CXCL12 CYB5D1 CYB5D2 CYYR1 DCTN4 DDC DIPK1B DIRAS1 DIS3L DLG2 DNASE1L3 DPP10 DPP6 DPT DSCAM DTNA DUSP16 DUSP22 DUSP26 DYM ECPAS ECRG4 EDA EDNRB EGFL7 EIF2AK3 EIF3A EIF3L EIF4B EIF4EBP2 ELAC1 ELAPOR1 ELAVL4 ELL2 EMCN EML6 EPAS1 EPB41 EPHX2 EPM2A ERP29 F10 F8 FAM107A FAM114A2 FAM117A FAM135B FAM171A1 FAM184A FAM53C FBLN5 FBXL16 FBXL17 FBXO25 FBXO9 FCN3 FGF10 FGFR1 FKBP11 FLT3 FNDC3A FOXN3 FOXO3 FRAT1 FREM1 FXYD1 FXYD7 FYB2 FZD4 GABARAP GALNT11 GALNT17 GCLC GFRA1 GGA2 GHR GHRL GJD2 GKAP1 GLP1R GLS2 GNAZ GNG7 GPC3 GPD1 GPM6A GPR155 GRIK5 GSTA4 GYG1 GYPC GZMM HAAO HADH HADHB HCN1 HDHD2 HEPACAM2 HERPUD1 HEYL HHEX HIPK2 HLF HMGCLL1 HMGN3 HPN HS6ST3 HSD17B4 HSPB8 IL12RB2 INA IPO5 IRAG2 IRAK4 ISCA1 ITIH5 KAT2B KCNA2 KCNAB1 KCNH2 KCNH6 KCNJ5 KCNJ8 KCNK17 KCNK3 KIF1A KIF26A KIF5C KIRREL2 KL KLB KLF13 KLF15 KLF9 KLHL13 KLHL15 KSR1 LAMB4 LARS1 LCN6 LDHB LDLRAP1 LGI3 LHX6 LIFR LMAN1 LMBRD1 LMO3 LONRF2 LRIG1 LRRC2 LRRN3 LSS LYRM2 LYVE1 MAGEE1 MAN1A1 MAN2A2 MAPK4 MAPK8IP1 MAPT MARCHF8 MAST3 MBP MCF2L MED13L MGAT4A MGAT4C MLEC MMRN1 MOCS1 MOCS2 MPP1 MRO MSI1 MT1X MTMR12 MTUS2 MYC MYCT1 MYEF2 MYLIP MYRIP NAP1L2 NAP1L5 NCOA1 NDST1 NEXMIF NFIB NGFR NIBAN1 NOVA1 NPHS1 NPR1 NPY NRCAM NRG2 NSG2 NTRK2 NUCB2 OGDHL OGN OLFM1 OLFM2 OTUD7A P2RX1 PACSIN1 PAIP2 PAK3 PALMD PAPPA2 PAPSS2 PARM1 PBX3 PCBP2 PCDH17 PCDH9 PCDHB5 PCM1 PCSK1 PDCD4 PDE2A PDE3B PDK4 PEBP1 PEX5L PHF10 PHYHIPL PI16 PLCXD3 PLD5 PLIN4 PLTP PLVAP PM20D1 PNRC1 POU6F2 PPIF PPP1R10 PPP1R1A PPP6C PRDX4 PRIMA1 PRKAR2B PRKN PRLR PTGER4 PTGR3 PTP4A3 PTPRN PTPRN2 PTPRS PTX3 QDPR QSOX2 RAB11FIP3 RAB26 RAB39B RABEP1 RAMP2 RAMP3 RASD1 RASGRF1 RASIP1 RCAN2 REV3L RGMA RHBDL3 RIC3 RIMBP2 RNASE1 RNF130 RNF167 ROBO4 RPL3 RPS14 RSAD1 RUNDC3A RUNDC3B RWDD2A RYR2 S1PR2 SALL2 SARDH SARM1 SAT2 SCAMP5 SCARA5 SCARF1 SCG3 SCG5 SCML2 SCN2B SCN4B SDK1 SEC11C SEC23B SEC63 SELENOP SEMA3G SEMA6A SEMA6D SERPINI1 SETBP1 SEZ6 SFRP1 SGMS1 SGSM1 SIDT2 SLC1A2 SLC1A4 SLC22A17 SLC25A34 SLC25A42 SLC25A6 SLC29A4 SLC35F1 SLC38A4 SLC39A14 SLC41A1 SLC43A1 SLC46A1 SLC66A2 SLC6A16 SLC6A17 SLC7A2 SLC7A8 SLC8A2 SLIT3 SLITRK1 SND1 SNTG2 SNX3 SOCS2 SPTB SPTBN4 SRBD1 SRPX SSR1 SSR4 SST SSTR3 ST6GALNAC4 ST6GALNAC6 STARD13 STARD7 STC2 STXBP1 STXBP5L SV2B SYNE1 SYNGR1 SYP SYT4 SYT7 TCEAL2 TDRD10 TENT5C TEX2 TGFBR3 TIFA TMED6 TMEM131L TMEM132C TMEM196 TMEM220 TMEM63C TMEM64 TMEM88 TMOD1 TMT1A TNNT3 TNR TOM1L2 TP53INP1 TPO TRARG1 TSPAN33 TSPAN7 TSPYL1 TSPYL2 TTC28 TTC7B TUSC3 TXNDC15 UBE2G2 UBE2J1 UNC119B USHBP1 USP16 USP2 USP51 UTRN VAMP2 VAV3 VIPR2 WAC WASF3 WDR37 WNT10B XBP1 ZBED3 ZBTB16 ZBTB40 ZFP3 ZHX3 ZMYND11 ZNF189 ZNF22 ZNF275 ZNF689 ZZEF1
Column: jciinsight-10-174264-s248.xlsx-Table_S9a-Unnamed_25

Genes (870): ABCA13 ABCC3 ABHD3 ABLIM3 ABTB2 ACOT9 ACP6 ACSL5 ACTB ACTL6A ACTN4 ADAM8 ADAP1 ADM ADORA2B ADSS2 AGR3 AHNAK2 AHSA1 ALDOA AMBRA1 AMIGO2 ANKFN1 ANKLE2 ANKRD22 ANKRD27 ANLN ANO1 ANXA10 ANXA11 ANXA2 ANXA3 AP1S3 AP3M2 APLP2 APOL1 AQP5 AREG ARF6 ARFIP1 ARHGAP11A ARHGAP21 ARHGAP42 ARL14 ARL6IP1 ARL6IP6 ARPC5L ASAP2 ASPH ASPHD2 ASPM ATAD2 ATG16L1 ATIC ATL3 ATP2C1 ATP2C2 ATP6V1D AURKA B3GNT3 B3GNT5 B4GALT4 B4GALT5 BAIAP2L1 BAK1 BATF BAZ1A BCAR3 BCAS1 BCL2L1 BCL2L15 BCL9L BCLAF3 BHLHE40 BICD1 BIK BLZF1 BMAL2 BMP4 BPNT1 BRIP1 BTBD10 BUB1 BUB1B BUB3 BUD31 BZW2 C14orf119 C19orf33 C1GALT1 C1orf116 C4BPB C5orf34 CA9 CACNB3 CAMK2N1 CAPG CAPN1 CAPN2 CAPN5 CAPRIN2 CARD11 CASP10 CASP8 CAST CBLC CBX3 CCDC68 CCNA2 CCNB1 CCNB2 CCNE1 CCNG2 CCT5 CD2AP CD58 CD59 CD82 CDA CDC20 CDC25C CDC42BPB CDC6 CDCA2 CDCA4 CDCA8 CDCP1 CDH3 CDK1 CDK2 CDK7 CDKN3 CDS1 CEACAM1 CEACAM6 CELSR1 CENPE CENPF CENPI CENPK CENPL CENPN CENPW CEP55 CEP72 CFL1 CGN CHEK1 CHML CHMP2A CHMP5 CHRNA5 CIP2A CKAP2L CKS1B CKS2 CLDN12 CLDN23 CLDN4 CLIC1 CLIC3 CLTB CMPK2 CMTM6 CNIH4 CNNM4 COG7 COL17A1 COL7A1 COQ10B CORO2A COXFA4L3 CP CPNE8 CPOX CRABP2 CREG2 CRIP1 CST6 CSTB CSTF2 CTNNA1 CTSE CTTN CXorf38 CYP27C1 CYP2C18 CYP2S1 DAGLB DDX60 DDX60L DEPDC1 DEPDC1B DGKH DGUOK DHCR7 DHRS9 DIAPH1 DIAPH3 DKK1 DLG5 DLGAP5 DNAAF11 DNAH2 DNAJA4 DNAJC9 DNASE1L1 DNM2 DNTTIP1 DOCK5 DOK4 DPP3 DSCC1 DSG3 DTL DTX3L DTYMK DUOX1 DUOXA1 DUS4L DUSP10 DUSP11 DUSP7 DYNLT1 E2F7 E2F8 EBP ECT2 EFNA1 EFNA4 EFNA5 EFNB2 EGLN3 EIF2AK2 EIF6 EIPR1 ELF3 ELF4 ELOC ELOVL6 EMG1 ENDOD1 ENO1 ENO2 EPB41L1 EPHA2 EPHX4 EPPK1 EPS8 EPS8L1 EPS8L2 EPSTI1 ERBB2 ERCC6L EREG ERMP1 ESCO1 ESM1 ETHE1 EXOC1 EXPH5 EZH2 FA2H FADD FAM111B FAM81B FAM91A1 FANCA FANCD2 FANCI FANK1 FBXO34 FERMT1 FGD6 FHDC1 FHL2 FHOD3 FIRRM FLNB FMN1 FOXL1 FOXM1 FOXQ1 FRK FRMD5 FSCN1 FUT2 FUT3 FXYD3 FXYD5 GAD1 GALE GALNT12 GALNT3 GALNT6 GAPDH GATA3 GBP2 GDPD3 GFUS GINS1 GIPC1 GJB3 GNA15 GNRH1 GOLM1 GPATCH2 GPD2 GPR35 GPR87 GPRC5A GPSM2 GRAMD2B GREB1L GRHL1 GRP GSDMB GSS GTF2IRD1 GYS1 H2AC6 H2BC21 H2BC5 H4C8 HARS2 HAUS8 HAVCR1 HCCS HDGF HDIP1 HELLS HERC6 HHIP HK1 HK2 HKDC1 HMMR HOXA13 HOXB5 HOXB6 HPS4 HPSE HRH1 HS3ST1 HSF2BP HSP90AA1 HTATIP2 HYCC2 IBSP ID1 IFI27 IFI35 IFIH1 IFIT2 IFIT3 IFNE IGF2BP2 IGF2BP3 IGFBP3 IGFL2 IKZF2 IL18 IL1A IL1RAP IL1RN IL20RB IL7 INAVA INF2 INPP4B INTU IRAK2 IRF6 IRF9 ISG15 ITGA2 ITGA3 ITGA6 ITGB4 ITGB5 ITPR3 JPT1 JRKL JUP KCNK1 KCNN4 KCTD5 KDM3A KHDC4 KIF11 KIF13B KIF14 KIF15 KIF18A KIF20A KIF23 KIF2C KIF4A KLF5 KLF7 KLK10 KNTC1 KRAS KRT15 KRT16 KRT18 KRT19 KRT6A KRT7 KRT8 LACTB2 LAD1 LAMA3 LAMB3 LAMC2 LDHA LEMD1 LETM2 LGALS3 LGALS3BP LIMA1 LIPH LMNB1 LMNB2 LMO7 LPAR5 LPCAT2 LPCAT4 LRP8 LRRC1 LRRC31 LRRC8A LRRFIP1 LRRN1 LY6E MACC1 MAD2L1 MAL2 MALL MANBAL MASTL MBOAT1 MBOAT2 MCM10 MCM2 MCM4 MCM8 MDK MELK MET MGAT4B MGLL MICA MICAL2 MICALL2 MITD1 MKI67 MLKL MLPH MMP11 MMP13 MMP28 MMP7 MNAT1 MND1 MOCOS MPHOSPH6 MPZL2 MPZL3 MREG MRPS35 MSLN MST1R MTBP MTMR11 MUC1 MUC20 MUC4 MVP MXD1 MYD88 MYEOV MYL12B MYOF NAB1 NCAPG NCAPG2 NCAPH NCK1 NDC80 NDE1 NDRG1 NEIL3 NEK2 NET1 NFE2L3 NHS NIF3L1 NLN NMI NMU NOD2 NPC1 NPR3 NQO1 NR1I2 NR2C1 NRIP3 NRP2 NSDHL NT5E NUF2 NUMB NUP107 NUP37 NUP62CL NUSAP1 OAS1 OAS2 OAS3 OASL OCIAD2 OIP5 OPTN ORMDL2 OSBPL10 OSBPL3 OSGIN2 OTUD6B OXR1 OXSR1 P2RY2 PABIR3 PABPC1 PAICS PAK1 PALB2 PARP12 PARP3 PARP9 PATL1 PBK PBX4 PCDH1 PCDHB14 PCLAF PCSK6 PDCD10 PELI1 PERP PFKP PGK1 PGM2L1 PHACTR3 PHLDA2 PIAS3 PKM PKP3 PLA2R1 PLAAT3 PLAC8 PLAG1 PLAT PLAU PLAUR PLBD1 PLEC PLEK2 PLEKHA5 PLEKHA6 PLEKHA7 PLEKHM1 PLIN3 PLK4 PLS1 PLXNA3 PMAIP1 PML PNP PNPLA3 POC1B POF1B POLB POLE2 POLQ PPARG PPL PPME1 PPP1R13L PPP1R1C PPP3CA PPP4C PPP4R1 PRC1 PRIM2 PRKCD PRKCI PRR13 PRR15 PRRG1 PRRG4 PRTFDC1 PSCA PSEN1 PSMA1 PSMA3 PSMA5 PSMB3 PSMB9 PSMD11 PSMD14 PSMG3 PSRC1 PTGES PTK6 PTPN12 PTPN14 PTPRH PTPRR PTTG1 PTTG1IP PYGB RAB25 RAB27B RAB38 RAB42 RAC1 RACGAP1 RAD18 RAD51 RAD51AP1 RAD54B RAD54L RALA RALB RAP2B RAPH1 RBBP8 RBM41 RCC2 REEP3 REEP4 RELA RHBDF1 RHBDL2 RHOC RHOF RHPN2 RIPK2 RIPK3 RMC1 RNF149 RNF39 RPA3 RPE RPL39L RPN1 RRAS RRM2 RSAD2 RTKN2 RTP4 S100A10 S100A11 S100A14 S100A16 S100A2 S100A6 S100P SACK1A SACK1B SACK1D SACK1H SAMD12 SAMD9 SANBR SASS6 SCCPDH SCEL SCNN1A SDC1 SDR16C5 SEC14L2 SERINC2 SERPINB3 SERPINB4 SERPINB5 SERPINB7 SFN SFTA2 SFXN3 SGPP2 SH2D4A SHCBP1 SHROOM3 SIM2 SINHCAF SLC16A1 SLC16A5 SLC20A1 SLC22A3 SLC2A1 SLC35A1 SLC35A2 SLC35F2 SLC38A6 SLC39A11 SLC44A1 SLC44A4 SLC4A11 SLC5A3 SLC7A11 SLCO4A1 SLK SLPI SMAD3 SMAGP SMC4 SMS SMURF1 SMYD3 SNAPC1 SNRPA SNRPD1 SNRPG SNX6 SNX7 SORD SP140L SPAG1 SPAG17 SPAG5 SPATS2L SPC25 SPDEF SPIN4 SPINT2 SPRR1B SPTLC2 SQLE SQOR SRI ST14 STEAP1 STIL STK24 STK3 STK31 STK39 STRA6 STX4 STYK1 SULT1C2 SUMO1 SUN1 TACSTD2 TAGLN2 TALDO1 TANC1 TAP2 TAX1BP1 TBC1D2 TCF7L2 TDRD7 TEC TES TFAP2A TGFA TIAM2 TJP3 TLCD1 TM4SF1 TMC5 TMC7 TMCC1 TMEM141 TMEM154 TMEM171 TMEM182 TMEM44 TMEM45B TMEM54 TMEM62 TMEM87A TMEM92 TMOD3 TMPRSS4 TMSB10 TMTC2 TNFRSF10A TNFRSF10B TNFRSF10D TNFRSF21 TNIK TNIP2 TNS4 TOP2A TOP6BL TOR1B TPI1 TPX2 TRADD TRAK1 TRIM15 TRIM16 TRIM29 TRIM31 TRIM59 TRIP10 TRIP13 TRPM4 TSG101 TSPAN1 TSPAN15 TSPAN3 TSPAN5 TSPAN8 TSPO TTC9 TTC9C TTF2 TTK TTLL12 TTLL5 TUBA1C TUBA4A TUFT1 TXN TYMS UBA6 UBC UBE2C UBE2I UBE2S UBE2T UEVLD UPP1 USP18 USP54 VAMP8 VANGL1 VASP VDR VEZT VGLL1 VILL VRK1 VSIG2 WDHD1 WDR12 WFDC2 WNT7A XAF1 YOD1 YWHAZ ZBED2 ZCCHC9 ZDHHC13 ZDHHC3 ZDHHC5 ZDHHC7 ZMYND8 ZNF185 ZNF274 ZNF300 ZNF365 ZNF766 ZNRF1 ZWILCH ZWINT
Column: jciinsight-10-174264-s248.xlsx-Table_S9b-Table_S9b_Consistent_genes_changed_with_mutation_KRAS

Genes (611): ABAT ABCA5 ABCA8 ABI3 ACACB ACADL ACADM ACAT1 ACO1 ACOX2 ACR ACSS1 ACVR1C ADAD2 ADAMTSL3 ADCY1 ADCY5 ADRA1A ADRA1D AHCYL1 AIF1L AKAP7 ALDH1A1 ALDH1L2 ALDH5A1 ALDH9A1 ALKBH5 ALPL AMD1 AMIGO1 ANGEL1 ANGPTL1 ANKRD53 AOX1 APBB1 APLP1 APOH APOLD1 APPL1 ARHGAP24 ARHGEF15 ARID1B ARMCX3 ASPA ASPNAT ASTN2 ASXL1 ATG2B ATOH8 ATP1A2 ATP1B2 ATP2A3 ATP5F1A ATP8A1 ATPAF1 ATRN ATXN10 AVPR1B BACE1 BACH2 BCL11A BCL2 BEX2 BEX4 BNIP3 BTG1 BTG2 BTNL9 C16orf89 C22orf39 C3orf18 C6orf120 C6orf89 C7 CACHD1 CACNA1I CACNA2D2 CACNB2 CACNB4 CAMKK1 CAND2 CASKIN2 CAVIN2 CBFA2T3 CBX6 CBX7 CCDC141 CCDC69 CCND2 CD300LG CD320 CD36 CDO1 CECR2 CELF4 CEP68 CERK CFD CHRD CHST8 CIRBP CIROZ CITED2 CLCC1 CLDN5 CLN8 CLU CNKSR2 CNNM3 CNOT6L CNTFR COL4A3 COLEC11 COPS3 COQ10A CRY2 CSF1 CTNS CTSF CTSG CTTNBP2 CXCL12 CXXC1 CYB561D1 CYB5D1 CYB5D2 CYP39A1 CYP46A1 CYYR1 DIPK1B DIRAS1 DIRAS3 DIS3L DLG2 DNAH9 DNAJB9 DNAJC3 DNASE1L3 DPH5 DPT DSCAM DSCAML1 DTNA DUSP16 DUSP22 DUSP26 DZIP1 ECHDC3 ECPAS ECRG4 EDA EDNRB EGFL7 EIF3L EIF4B EIF4EBP2 ELAC1 ELAPOR1 ELL2 ELOA ELOVL2 EMCN EMID1 EML6 EPAS1 EPB41 EPHX1 EPHX2 EPM2A ERP29 EWSR1 EXOC3L2 F10 F8 FAM107A FAM114A2 FAM117A FAM120C FAM135B FAM171A1 FAM184A FBLN5 FBXL16 FBXL17 FBXL3 FBXO9 FCN3 FGF10 FGF12 FGFR1 FIGN FKBP11 FLT3 FNDC3A FOXN3 FOXO3 FREM1 FUNDC2 FXYD1 FYB2 FZD4 GABARAP GABARAPL1 GALNT11 GALNT17 GAS2 GATA2 GFRA1 GGA2 GHR GHRL GKAP1 GNAZ GNG7 GPC3 GPD1 GPM6A GPR155 GPR162 GPS2 GRB10 GRIA1 GRIK5 GSTA4 GYG1 GYPC GZMM HAAO HADH HBB HDHD2 HERPUD1 HEYL HHEX HIPK2 HLF HMGCLL1 HMGN3 HS6ST3 HSPB8 ID4 IGFN1 IL11RA INA ING3 ING5 INSYN1 INTS15 IPO5 IRAK4 ISCA1 ITIH5 KANK1 KANK3 KAT2B KCNA2 KCNAB1 KCNH1 KCNH6 KCNIP2 KCNJ5 KCNJ8 KCNK17 KCNK3 KCTD16 KCTD2 KIF1A KIF26A KIF5C KL KLB KLF13 KLF15 KLF9 KLHL13 KRABD3 KSR1 LAMB4 LCN6 LDHB LDLRAP1 LGALS2 LGI4 LHX6 LIFR LIPE LMO3 LONRF2 LRIG1 LRP3 LRRC2 LRRN3 LSS LYRM2 LYVE1 MADCAM1 MAGEE1 MAN1A1 MAN2A2 MAP2 MAPK4 MAPK8IP1 MAPK8IP2 MAPT MAST3 MBD1 MBP MCF2L MED9 MGAT4A MID2 MKNK1 MLEC MLLT1 MMRN1 MOAP1 MOCS1 MOCS2 MPP1 MRO MT1M MTMR12 MTNAP1 MTUS2 MYBBP1A MYCT1 MYLIP MYRIP NAGLU NAP1L2 NAP1L5 NCOA1 NDST1 NEXMIF NFIA NFIB NGFR NIBAN1 NMNAT3 NOVA1 NPHS1 NPR1 NPY NR3C2 NRCAM NRSN2 NSG2 NT5M NTRK2 NUCB2 NXF1 OAF OGN OLFM1 OLFM2 OS9 OTUD7A P2RX1 PACSIN1 PAIP2 PAK3 PALMD PAPSS2 PARM1 PBX1 PBX3 PCDH17 PCDH9 PCDHB5 PCM1 PCSK1 PDCD4 PDE2A PDE3B PDE8A PDE8B PDGFD PDK2 PDK4 PEBP4 PGBD5 PHF10 PHYHIPL PI16 PID1 PIPOX PKNOX2 PLCB1 PLCL2 PLCXD3 PLD5 PLIN4 PLTP PLVAP PNRC1 POLR3H POMC POU6F1 POU6F2 PPIL2 PPM1D PPP1R10 PPP1R1A PPP6C PRIMA1 PRKAR2B PRKN PRLR PTGER4 PTH1R PTP4A3 PTPRN PTPRN2 PTPRS PTX3 QDPR RAB11FIP3 RAB39B RABEP1 RADIL RAMP2 RAMP3 RARRES2 RASD1 RASIP1 RBM5 RCAN2 RETREG1 REV3L RGMA RHBDL3 RHOBTB3 RIC3 RIMBP2 RNF130 RNF167 RNF212 ROBO4 RORA RPL15 RPL22 RPL3 RSAD1 RSBN1 RTN4RL1 RUNDC3A RUNDC3B RXRA S1PR2 SAFB2 SALL2 SARM1 SAT2 SATB1 SCAMP5 SCARA5 SCARF1 SCD5 SCG5 SCML2 SCN2B SCN4B SDK1 SEC11C SEC63 SELENOP SEMA3G SEMA6A SEMA6C SEMA6D SETBP1 SF1 SFRP1 SGCE SGK1 SGMS1 SGSM1 SGSM2 SIDT2 SLC17A7 SLC1A2 SLC1A4 SLC22A17 SLC25A34 SLC25A42 SLC25A6 SLC29A4 SLC2A11 SLC35F1 SLC41A1 SLC5A9 SLC66A2 SLC6A16 SLC6A17 SLC7A2 SLC7A8 SLC8A2 SLIT3 SLITRK1 SND1 SNRK SNTG2 SNX3 SOCS2 SORBS3 SPRYD3 SPTB SPTBN4 SRBD1 SRPX SSR1 SSR4 SSTR3 ST6GALNAC6 STARD13 STARD7 STEAP4 STK40 STOX1 STXBP1 STXBP5L SV2B SYNE1 SYNGR1 SYP SYT15 SYT7 TBC1D13 TBKBP1 TCEAL2 TDRD10 TENT5C TEX2 TEX261 TF TGFBR3 THEM4 TLE2 TLL1 TMED6 TMEM121B TMEM131L TMEM132C TMEM192 TMEM196 TMEM220 TMEM88 TMOD1 TMT1A TNNT3 TNR TOM1L2 TP53INP1 TPCN1 TPO TRARG1 TRPM3 TSPAN33 TSPAN7 TSPYL1 TSPYL2 TTC19 TTC28 TTC7B TTLL11 TTN TUSC3 TXNDC15 UBE2G2 UBE2J1 UBE4B UNC119B USF2 USHBP1 USP16 USP2 USP51 UTRN VAMP2 VAV3 VIPR2 WAC WASF3 WDR37 WDR6 WDTC1 WNT10B WWOX XBP1 YPEL1 ZBED3 ZBTB40 ZFP3 ZFYVE9 ZHX3 ZKSCAN2 ZMYND11 ZNF10 ZNF189 ZNF22 ZNF275 ZNF33A ZNF689 ZNF76 ZNF835 ZNF85 ZNF862 ZSCAN18 ZSCAN2 ZSWIM5 ZZEF1
Column: jciinsight-10-174264-s248.xlsx-Table_S9b-Unnamed_2

Genes (681): ABCA13 ABCC1 ABCC3 ABHD2 ABLIM3 ABTB2 ACOT9 ACP6 ACSL3 ACSL5 ACTB ACTL6A ACTN4 ADAM28 ADAM8 ADAP1 ADM ADORA2B ADSS2 AFG2A AGR2 AGR3 AHNAK2 AHR ALDOA AMIGO2 ANKFN1 ANKRD22 ANLN ANTXR2 ANXA10 ANXA11 ANXA2 ANXA3 ANXA5 AP1S3 AP3M2 APLP2 APOL1 AQP5 AREG ARFIP1 ARHGAP21 ARHGAP26 ARHGAP42 ARL14 ARL6IP1 ARL6IP6 ARPC5L ASAP2 ASPHD2 ATG16L1 ATIC ATP10B ATP11B ATP2C2 B3GNT3 B3GNT5 B4GALT4 B4GALT5 BAIAP2L1 BAK1 BARD1 BATF BCAR3 BCAS1 BCL2L15 BCL9L BCLAF3 BHLHE40 BICD1 BIK BLZF1 BMP4 BPNT1 BTBD10 C19orf33 C1GALT1 C1orf116 C4BPB CA9 CACNB3 CALML4 CAMK2N1 CAP1 CAPG CAPN1 CAPN2 CAPN5 CAPN9 CARD6 CASK CASP10 CASP8 CAST CBLC CCDC146 CCDC68 CCNE1 CCNG2 CD55 CD58 CD82 CDA CDC25C CDC42BPA CDC42BPB CDCA8 CDCP1 CDH3 CDK7 CDS1 CEACAM1 CEACAM6 CENPE CENPI CEP72 CFL1 CGN CHMP1B CHMP5 CHRNA5 CKS2 CLDN12 CLDN18 CLDN23 CLDN4 CLIC1 CLIC3 CLTB CMTM6 CNNM4 CNOT6 COG7 COL17A1 COQ10B CORO2A CPA6 CPNE8 CPOX CRACD CREG2 CRIP1 CST1 CSTB CTNNA1 CTSE CTTN CTTNBP2NL CXorf38 CYP2C18 CYP2C9 CYP2S1 DCTN5 DGKH DGUOK DHCR24 DIAPH1 DKK1 DLG5 DNAAF11 DNAH2 DNAJA4 DNASE1L1 DNM2 DNTTIP1 DOCK5 DOK4 DPY19L1 DUOXA1 DUS4L DUSP6 DUSP7 DYNC2H1 DYNLT3 E2F7 EBP ECM1 ECT2 EFHC2 EFNA1 EFNA4 EFNA5 EFNB2 EGLN3 EIF2AK2 EIF5A2 ELF3 ELF4 ELOVL6 EMP2 ENDOD1 ENO2 EPB41L1 EPHA2 EPHA4 EPHX4 EPPK1 EPS8L1 EPS8L2 EREG ESM1 ETHE1 EXOC1 EXOC6B EXPH5 FA2H FAM114A1 FAM32A FAM81B FANCA FANK1 FAR2 FAT1 FBXO34 FERMT1 FGD5 FGD6 FHDC1 FHL2 FLNB FMN1 FOXL1 FOXQ1 FRMD5 FUT2 FUT3 FUT8 FXYD3 GALE GALNT10 GALNT12 GALNT3 GALNT6 GAPDH GATA3 GBP2 GCNT3 GDPD3 GFUS GIPC1 GJB3 GNA15 GOLM1 GPATCH2 GPD2 GPR35 GPR87 GPRC5A GPSM2 GPX2 GRAMD2B GREB1L GRHL1 GRP GSDMB GTF2IRD1 H2AC6 H2BC21 H2BC5 HARS2 HAVCR1 HCCS HDAC1 HELLS HHIP HK1 HK2 HKDC1 HMGCS1 HNRNPAB HOXA13 HOXB5 HOXB6 HOXB7 HPGD HPS3 HRH1 HS3ST1 HSPB1 HTATIP2 HYCC2 ID1 IDH1 IFI27 IFT54 IGF2BP2 IGF2BP3 IGFBP3 IGFL2 IL1R2 IL1RAP IL1RN IL20RB IL7 ILDR2 INAVA INF2 INPP4B INTU IRAK2 IRF6 IRS1 ITGA2 ITGA3 ITGA6 ITGB4 ITPR3 JRKL JUP KCNE3 KCNK1 KCNN4 KCTD11 KCTD5 KDM3A KDM5B KHDC4 KIF13B KIF15 KLF5 KLF7 KLHL3 KRAS KRT15 KRT16 KRT19 KRT8 LACTB2 LAD1 LAMA3 LAMB3 LAMC2 LCN2 LDHA LEMD1 LETM2 LGALS3 LGALS4 LGR5 LIMA1 LIPH LMO7 LPCAT2 LPCAT4 LRRC1 LRRC31 LRRC8A LRRFIP1 LY6E LYZ MACC1 MACROH2A1 MAL2 MALL MANBAL MBOAT1 MBOAT2 MELK MET MGAT4B MGLL MICAL2 MICALL2 MINDY2 MKI67 MLKL MLPH MMP11 MMP28 MNAT1 MPZL2 MPZL3 MSLN MST1R MSX2 MTFMT MTMR11 MTMR2 MUC1 MUC13 MUC17 MUC20 MUCL3 MVP MXD1 MYD88 MYEOV MYL12A MYL12B MYOF NAPG NDE1 NEK2 NET1 NFE2L3 NHS NMU NOD2 NPR3 NQO1 NR1I2 NRG3 NSDHL NUP62CL OASL OCIAD2 OIP5 OSBPL3 OXSR1 P2RY2 PABIR3 PAK1 PALB2 PARN PARP3 PARP4 PATL1 PBX4 PCDH1 PCDHB14 PCSK6 PDCD10 PDCD6IP PDZK1IP1 PELI1 PERP PEX11B PFKP PGM2L1 PHACTR3 PHLDA2 PIAS3 PIK3C2B PKM PKP3 PLA2G4A PLA2R1 PLAAT3 PLAC8 PLAUR PLBD1 PLEC PLEK2 PLEKHA6 PLEKHA7 PLEKHM1 PLIN3 PLS1 PLXNA3 PML PNPLA3 POC1B POF1B POLB PPARG PPL PPME1 PPP1R13L PPP1R14C PPP1R1C PPP3CA PPP4C PPP4R1 PRKAA1 PRKCI PRR13 PRR15 PRRG1 PRRG4 PSEN1 PSMA5 PSMD1 PSRC1 PTK6 PTPN12 PTPN14 PTPRH PTPRR PTTG1IP RAB11A RAB25 RAB27B RAC1 RAD18 RAD51 RAD54L RALA RALBP1 RAPH1 RASA3 RBM41 REEP3 RELA RHBDF1 RHBDL2 RHOC RHOF RHPN2 RIPK3 RNF128 RNF149 RNF39 RPE RPL39L RRAS RTP4 S100A10 S100A11 S100A14 S100A6 S100P SACK1B SACK1D SACK1H SAMD12 SAMD9 SANBR SAT1 SCCPDH SCIN SDC1 SDR16C5 SEC14L2 SERINC2 SERPINB5 SERPINB7 SFN SFTA2 SFXN3 SGMS2 SGPP2 SH2D4A SH3BGRL3 SHISA2 SHROOM3 SIM2 SINHCAF SIRAL1 SLC16A1 SLC16A4 SLC25A24 SLC26A9 SLC2A1 SLC35A1 SLC35A2 SLC35C1 SLC35F2 SLC44A1 SLC44A4 SLC4A11 SLC5A3 SLC6A1 SLC6A14 SLC7A11 SLC9A1 SLC9A2 SLCO4A1 SLK SLPI SMAD3 SMAGP SMURF1 SMYD3 SNAP23 SNX7 SORD SP1 SPAG17 SPATS2L SPDEF SPIN4 SPINK5 SPINT2 SPOCD1 SPRY4 SQLE SRD5A3 SRI ST14 ST6GALNAC1 STAMBPL1 STEAP2 STIL STK24 STK31 STK38L STK39 STS STYK1 SULT1C2 SUMO1 SUN1 SYTL2 TACSTD2 TAGLN2 TANC1 TAX1BP1 TCF7L2 TEAD3 TES TFAP2A TFF1 TGFA TGIF1 TJP3 TM4SF1 TMC5 TMC7 TMEM141 TMEM182 TMEM185A TMEM44 TMEM45B TMEM54 TMEM62 TMEM92 TMOD3 TMPRSS4 TMSB10 TMTC2 TNFRSF10A TNFRSF10B TNFRSF21 TNFSF11 TNIK TNS4 TOP6BL TOX3 TPM4 TPRG1 TRADD TRAK1 TRIM15 TRIM16 TRIM29 TRIM31 TRIP10 TRPM4 TSG101 TSPAN1 TSPAN15 TSPAN3 TSPAN5 TSPAN8 TTC9C TTLL5 TTYH3 TUBA4A TUFT1 TXN UBA6 UBC UBE2A UBE2I UEVLD USH1C USP54 VAMP3 VASP VEZT VILL VKORC1L1 VSIG1 VSIG2 WFDC2 WNT5A WNT7A YOD1 YWHAZ ZC3HAV1L ZDHHC20 ZDHHC3 ZDHHC7 ZG16B ZMYND8 ZNF211 ZNF224 ZNF300 ZNRF1 ZWINT
Column: jciinsight-10-174264-s248.xlsx-Table_S9b-Unnamed_4

Genes (481): ABCA5 ABCA8 ABCC2 ABI3 ACACB ACADL ACAT1 ACRBP ADAMTSL3 ADCY1 ADCY5 ADCYAP1R1 ADRA1A AIF1L AKAP7 ALDH1L2 ALDH5A1 ALDH9A1 ALKBH5 ALPL AMD1 ANAPC16 ANAPC5 ANGEL1 ANGPTL1 ANKRD46 ANKRD53 AOX1 APBB1 APOH APOLD1 APPL1 ARHGAP24 ARHGEF15 ASB8 ASPA ASPNAT ASXL1 ATF4 ATG2B ATOH8 ATP1B2 ATP2A3 ATP5F1A ATRN ATXN10 BACE1 BACH2 BCAM BCL11A BCL2 BEX2 BEX4 BHLHA15 BLTP3A BNIP3 BTG1 BTG2 C16orf89 C22orf39 C6 C6orf120 C6orf89 C7 CACHD1 CACNA1I CACNA2D2 CACNB2 CACNB4 CAMKK1 CAND2 CASKIN2 CAVIN2 CBFA2T3 CBX7 CCDC110 CCDC141 CCDC69 CCNC CCND2 CD300LG CD320 CD36 CDO1 CELF4 CEP68 CERK CFD CHST8 CIRBP CITED2 CLDN5 CLN8 CLTRN CLU CNOT6L CNTFR COCH COL4A3 COPS3 COQ10A CTNS CTSF CTSG CTTNBP2 CXCL12 CYB561D1 CYB5D1 CYB5D2 CYP39A1 CYYR1 DERL2 DIPK1B DIRAS1 DIS3L DLG2 DLK1 DNAH9 DNASE1L3 DPH5 DPP10 DPT DRC2 DSCAM DSCAML1 DTNA DUSP22 DZIP1 ECHDC3 EDA EDNRB EGFL7 EIF3F EIF3L EIF4B ELAC1 ELAPOR1 ELL2 ELOA ELOVL2 EMCN EMID1 EPAS1 EPHX2 EPM2A ERBB4 ERP29 EWSR1 EXOC3L2 F8 FAM107A FAM117A FAM120C FAM171A1 FAM184A FBLN5 FBXO9 FCN3 FGF10 FGF12 FGFR1 FGL1 FKBP11 FLT3 FNDC3A FOXN3 FREM1 FUNDC2 FXYD1 FYTTD1 FZD4 FZD9 GABARAP GAMT GATA2 GFI1 GFRA1 GGA2 GHR GHRL GKAP1 GLS2 GNG7 GPC3 GPR155 GPR162 GPS2 GRB10 GSTA4 GYPC GZMM HAAO HDHD2 HERPUD1 HEYL HHEX HLF HMGCLL1 HMGN3 HPN HS6ST1 ID4 IGFN1 IL11RA IL12RB2 ING3 INTS15 IPO5 IRAK4 ISCA1 ITIH5 KANK3 KAT2B KCNA2 KCNH6 KCNJ5 KCNJ8 KCNK12 KCNK3 KCTD2 KIF26A KIF5C KL KLB KLF13 KLHL13 KLKB1 KRABD3 KSR1 LCN6 LDHB LHX6 LIFR LMAN1 LMBRD1 LMO3 LRRC2 LRRN3 LSS LYRM2 LYVE1 MADCAM1 MAGEE1 MAN1A1 MAP2 MAPK8IP1 MBP MCCC1 MGAT4A MGAT4C MMRN1 MOCS1 MOCS2 MPP1 MRO MT1X MTMR12 MTNAP1 MYC MYCT1 MYEF2 MYLIP MYRIP NAP1L2 NAP1L5 NCOA1 NDST1 NDUFAF4 NFIA NFIB NGFR NLK NOVA1 NPHS1 NPR1 NPY NRCAM NRG2 NRSN2 NSF NTNG1 NTRK2 NUCB2 NXF1 OGN OLFM1 OS9 OXER1 P2RX1 PACSIN1 PAIP2 PALMD PAPSS2 PBX3 PCBP2 PCDH17 PCDH9 PCM1 PCSK1 PDCD2 PDCD4 PDE2A PDE3B PDE8B PDGFD PDK4 PEBP1 PGBD5 PHB2 PHF10 PHYHIPL PI16 PID1 PITPNC1 PKNOX2 PLCL2 PLCXD3 PLD5 PLIN4 PLTP PLVAP PNRC1 POLR1E POLR3H POU6F1 PPM1D PRDX4 PRKAR2B PRKCQ PSAT1 PTGER4 PTP4A3 PTPRS PTX3 QDPR QSOX2 R3HCC1 RAB11FIP3 RAB39B RABEP1 RAMP2 RAMP3 RASD1 RASIP1 RBP1 RCAN2 REV3L RGN RHBDL3 RHOBTB3 RIC3 RNF130 RNF167 RNF182 RNF212 ROBO4 RORA RPL15 RPL3 RPL7 RPS9 RSAD1 RUNDC3A RUNDC3B RWDD2A S1PR2 SALL2 SAT2 SATB1 SCAMP5 SCARA5 SCARF1 SCD5 SCML2 SCN2B SCN4B SDK1 SEC11C SEC22C SEC63 SELENOP SEMA3G SEMA6A SERPINI1 SETBP1 SFRP1 SGCE SGK1 SGMS1 SGSM2 SIDT2 SLC17A7 SLC1A2 SLC25A3 SLC25A34 SLC25A42 SLC29A4 SLC39A8 SLC41A1 SLC46A1 SLC66A2 SLC6A16 SLC7A2 SLIT3 SNTG2 SNX22 SNX3 SOCS2 SPCS3 SPTB SPTBN4 SRM SRP72 SRPX SSR1 SSR4 SSTR3 ST6GALNAC6 STARD7 STEAP4 SV2B SYNE1 SYNGR1 SYT15 TBC1D13 TBKBP1 TDRD10 TENT5C TEX2 TEX261 TF TFPI2 TGFBR3 TIFA TLE2 TLL1 TMED6 TMEM121B TMEM131L TMEM132C TMEM192 TMEM64 TMEM88 TMOD1 TMT1A TNNT3 TP53INP1 TPO TRARG1 TSPAN33 TSPAN7 TSPYL1 TSPYL2 TTC28 TUBE1 TXNDC15 UBE2G2 UBE2J1 UNC119B USHBP1 USP16 USP2 VAMP2 VAV3 VIPR2 VLDLR WASF3 WDR37 WDR6 WNT10B XBP1 ZBTB40 ZFP3 ZHX3 ZKSCAN2 ZNF10 ZNF22 ZNF253 ZNF76 ZSCAN2 ZZEF1
Column: jciinsight-10-174264-s248.xlsx-Table_S9b-Unnamed_6

Genes (620): ABCC1 ABCC3 ABHD2 ABI1 ABTB2 ACP6 ACSL5 ACTB ACTL6A ACTN4 ADAM28 ADAM9 ADAP1 ADM ADORA2B ADSS2 AGFG1 AGPAT5 AGR2 AHNAK2 ALDOA ALS2 ANKRD22 ANKRD27 ANLN ANTXR2 ANXA10 ANXA2 ANXA3 AP1S3 AP3M2 APLP2 APOL1 ARF6 ARFIP1 ARHGAP11A ARHGAP21 ARL14 ARL6IP1 ARL6IP6 ASAP2 ASPH ASPHD2 ASPM ATG16L1 ATIC ATP11B ATP2C1 ATP6V1D AURKA B3GNT3 B3GNT5 B4GALT4 BAIAP2L1 BATF BAZ1A BCAS1 BCL2L15 BCLAF3 BHLHE40 BIK BLZF1 BMAL2 BMP4 BPNT1 BTBD10 BUB1 BUB1B BZW2 C14orf119 C19orf33 C1GALT1 C1orf116 CA9 CALML4 CAMK2N1 CAPG CAPN2 CAPN5 CAPN9 CAPRIN2 CARD11 CASK CASP8 CAST CBLC CBX3 CCDC68 CCNA2 CCNE1 CD2AP CD58 CDC25C CDC42BPA CDC42BPB CDC6 CDCA2 CDCA7 CDCA8 CDCP1 CDH3 CDK1 CDK7 CDS1 CEACAM1 CELSR1 CENPE CENPF CENPI CENPK CENPL CEP55 CEP72 CGN CHML CHMP5 CHRNA5 CIP2A CKAP2L CKS1B CKS2 CLDN12 CLDN18 CLDN23 CLIC1 CLIC3 CLTB CMTM6 CNIH4 CNNM4 COL17A1 COP1 COQ10B CORO2A COXFA4L3 CPNE8 CPOX CRABP2 CREG2 CRIP1 CSTB CSTF2 CTNNA1 CTSE CTTN CXorf38 CYP27C1 CYP2C18 CYP2C9 CYP2S1 DARS2 DDX60L DEPDC1 DGKH DGUOK DIAPH1 DIAPH3 DLGAP5 DMBT1 DNAH2 DNAJA4 DNASE1L1 DNM2 DNTTIP1 DOCK5 DOK4 DPY19L1 DTL DUOX1 DUS4L DUSP11 DUSP6 DYNC1I2 DYNLT3 E2F7 E2F8 EBP ECT2 EFNA4 EFNB2 EGLN3 EIF2AK2 EIF5A2 ELF3 ELF4 ELOVL6 ENO2 EPB41L1 EPHA2 EPS8L1 EPS8L2 ERCC6L ESM1 ETHE1 ETNK1 EXOC1 EXPH5 FA2H FAM81A FAM81B FAM91A1 FANK1 FBXO34 FERMT1 FGD6 FHDC1 FHL2 FLNB FMN1 FOXL1 FOXQ1 FRMD5 FUT2 FUT3 FUT8 FXYD3 FXYD5 GAD1 GALE GALNT10 GALNT12 GALNT3 GALNT6 GAPDH GART GFUS GINS1 GJB3 GNA15 GOLM1 GPATCH2 GPD2 GPR35 GPRC5A GPSM2 GREB1L GRHL1 GSDMB GSS GTF2H3 GTF2IRD1 H2BC21 H2BC5 HDGF HDIP1 HELLS HK2 HKDC1 HMGXB4 HMMR HPS4 HRH1 HS3ST1 HTATIP2 IFI27 IFNGR2 IFT54 IGF2BP2 IGF2BP3 IL18 IL1R2 IL1RAP IL1RN IL7 INAVA INF2 INPP4B IRAK2 IRF6 ISG20L2 ITGA2 ITGA3 ITGA6 ITGB4 ITPR3 IWS1 JRKL JUP KCNE3 KCNK1 KCNN4 KCTD5 KDELR3 KDM3A KDM5B KIF11 KIF13B KIF14 KIF15 KIF18A KIF20A KIF23 KIF4A KLF5 KLF7 KNTC1 KRAS KRT16 KRT19 KRT8 LAD1 LAMA3 LAMB3 LAMC2 LDHA LETM2 LGALS3 LIMA1 LIPH LMO7 LPCAT2 LPCAT4 LRP8 LRRC1 LRRC31 LRRC8A LRRFIP1 MACC1 MAD2L1 MAL2 MALL MANBAL MAPK6 MBOAT2 MCM10 MELK MET MGAT4B MGLL MICAL2 MICALL2 MITD1 MKI67 MLKL MLPH MMP13 MMP28 MNAT1 MND1 MOCOS MPZL2 MREG MRPS35 MST1R MTBP MTMR11 MUC1 MUC17 MUCL3 MXD1 MYD88 MYEOV NAB1 NCAPG NCAPH NDRG1 NEIL3 NEK2 NET1 NFE2L3 NHS NIPA2 NMU NQO1 NR1I2 NSDHL NUF2 NUMB NUP107 NUP37 NUP62CL NUSAP1 OASL OCIAD2 OIP5 ORMDL2 OSBPL10 OSBPL3 OTUD6B OXR1 OXSR1 P2RY2 PABPC1 PAICS PAK1 PALB2 PARP3 PARP4 PATL1 PBK PCDH1 PCLAF PCSK6 PDCD10 PELI1 PEX11B PFKP PGK1 PGM2 PGM2L1 PHF14 PHLDA2 PIAS3 PKM PKP3 PLA2R1 PLAC8 PLBD1 PLEC PLEK2 PLEKHA5 PLEKHA6 PLEKHA7 PLEKHM1 PLK4 PLS1 PNP PNPLA3 POC1B POF1B POLB POLE2 PPARG PPP1R13L PPP1R1C PRC1 PRKAA1 PRKCI PRR15 PRRG1 PRRG4 PRTFDC1 PSD3 PSEN1 PSMD1 PTK6 PTPN12 PTPN14 PTPRH PTPRR RAB11A RAB25 RAB27B RAB38 RAC1 RAD18 RAD51 RAD51AP1 RAD54B RALA RALB RAP2B RAPH1 RBBP8 RBM41 RBM8A REEP3 RHBDF1 RHBDL2 RHOF RHPN2 RIPK2 RIPK3 RNF149 RNF39 RPE RRAS RTP4 S100A10 S100A11 S100A14 S100A16 S100A6 S100P SACK1B SACK1H SAMD12 SAMD9 SANBR SDR16C5 SEC14L2 SEPTIN10 SERPINB5 SFN SFTA2 SFXN3 SGPP2 SH2D4A SHROOM3 SIM2 SINHCAF SIRAL1 SKAP2 SLC16A1 SLC25A24 SLC26A9 SLC2A1 SLC35A1 SLC35A2 SLC35F2 SLC39A11 SLC44A4 SLC4A11 SLC5A3 SLC9A1 SLC9A2 SLCO4A1 SLK SMAD3 SMAGP SMURF1 SMYD3 SNAPC1 SNX27 SORD SPAG1 SPAG17 SPAG5 SPATS2L SPINT2 SPTLC2 SQLE SRD5A3 ST14 ST6GALNAC1 STARD4 STIL STK24 STK3 STK31 STK38L STK39 STX6 STYK1 SULT1C2 SUMO1 SUN1 SYTL2 TAF1A TAGLN2 TANC1 TAX1BP1 TBL1XR1 TCF7L2 TES TFCP2L1 TFF1 TFF2 TGFA TJP3 TLCD1 TM4SF1 TMC5 TMC7 TMEM123 TMEM141 TMEM154 TMEM171 TMEM182 TMEM44 TMEM45B TMEM87B TMEM92 TMOD3 TMPRSS4 TMTC2 TNFRSF10A TNFRSF10B TNFRSF10D TNFRSF21 TNFSF11 TNIK TNS4 TOP2A TOP6BL TP53BP2 TPX2 TRAK1 TRIM15 TRIM16 TRIP10 TRIP13 TRPM4 TSG101 TSPAN1 TSPAN15 TSPAN3 TSPAN5 TSPAN8 TTC9C TTF2 TTK TTLL5 TUBA4A TUFT1 TXN UBA6 UBC UBE2C UBE2K UBE2T UEVLD USH1C USP54 VEZT VILL VSIG1 VSIG2 WDHD1 WDR12 XRCC4 YOD1 YWHAZ ZDHHC13 ZDHHC3 ZDHHC7 ZMYND8 ZNF274 ZNRF1 ZWINT
Column: jciinsight-10-174264-s248.xlsx-Table_S9b-Unnamed_8

Genes (373): A1BG ABCA5 ABCA8 ABI3 ACACB ACADL ACAT1 ADAD2 ADAMTS10 ADAMTSL3 ADARB2 ADCY5 AIF1L ALDH5A1 ALKBH5 ALPL ANAPC16 ANGEL1 ANGPTL1 ANKRD53 AOX1 APBB1 APOLD1 ARHGAP24 ARHGEF15 ASPNAT ASTN2 ASXL1 ATOH8 ATP1B2 ATP2A3 ATP5F1A ATXN10 BACE1 BACH2 BCL11A BCL2 BEX4 BTG1 BTG2 C16orf89 C22orf39 C3orf18 C6orf120 C6orf89 C7 CACNA1I CACNB2 CAMKK1 CAND2 CASKIN2 CAVIN2 CBFA2T3 CBX7 CCDC141 CCDC28A CCDC69 CCND2 CD300LG CD36 CDO1 CECR2 CEP68 CERK CFD CHRD CIRBP CITED2 CLDN5 CLU CNNM3 CNOT6L CNTFR COL4A3 COPS3 CTNS CTSF CTSG CXCL12 CXXC1 CYB561D1 CYP39A1 CYYR1 DIPK1B DIRAS1 DIS3L DLG2 DLL1 DNASE1L3 DPT DRC2 DTNA DUSP22 DZIP1 ECHDC3 EDA EDNRB EGFL7 EIF3L ELAC1 ELL2 ELOVL2 EMCN EPAS1 EPHX1 EPM2A EXOC3L2 F8 FAM107A FAM117A FAM171A1 FAM184A FBLN5 FBXL16 FBXO9 FCN3 FGF10 FGFR1 FITM1 FLT3 FOXN3 FRAT1 FREM1 FUNDC2 FXYD1 FZD4 GABARAP GABARAPL1 GATA2 GFI1 GFRA1 GGA2 GHR GKAP1 GNG7 GPC3 GPR155 GPR162 GPS2 GSTA4 GYPC GZMM HAAO HBB HCN1 HDHD2 HERPUD1 HHEX HMGN3 HS6ST1 HSPB8 ID4 IGFN1 IL11RA ISCA1 ITIH5 KANK3 KCNA2 KCNJ8 KCNK12 KCNK3 KCTD2 KIF26A KLB KLF13 KLF15 KRABD3 KSR1 LAMB4 LCN6 LDHB LDLRAP1 LHX6 LMO3 LRFN1 LRP3 LRPAP1 LRRC2 LYL1 LYVE1 MADCAM1 MAGEE1 MAN1A1 MAN2A2 MAP1LC3A MAPK8IP1 MAST3 MBD1 MBP MCF2L MGAT4A MID2 MIF4GD MKNK1 MMRN1 MOCS1 MOCS2 MPP1 MRO MT1M MT2A MTMR12 MYCT1 MYLIP MYRIP NAP1L2 NDST1 NGFR NMNAT3 NOVA2 NPHS1 NPR1 NRG2 NRSN2 NT5M NTRK2 NXF1 OGN OLFM1 OTUD7A P2RX1 PACSIN1 PAIP2 PALMD PBX3 PCDH17 PDCD4 PDE2A PDE3B PDGFD PDK4 PEBP4 PHF10 PI16 PID1 PKNOX2 PLCL2 PLIN4 PLTP PLVAP PNPLA7 POLR3H POMC POMT1 POU6F1 PPP6C PRKAR2B PRKN PTPRS PTX3 RAB11FIP3 RAB39B RABEP1 RADIL RAMP2 RAMP3 RARRES2 RASD1 RASIP1 RASL10B REV3L RGMA RGS2 RHBDL3 RHOBTB3 RIC3 RNF130 RNF167 ROBO4 RSAD1 RUNDC3B RWDD2A RXRA S1PR2 SAT2 SATB1 SCARA5 SCARF1 SCML2 SCN4B SDK1 SEC11C SEC63 SELENOP SEMA3G SEMA6A SEMA6C SETBP1 SF1 SFRP1 SGCE SGK1 SGSH SGSM2 SIDT2 SLC16A11 SLC17A7 SLC1A2 SLC25A34 SLC25A42 SLC25A45 SLC25A6 SLC2A11 SLC38A10 SLC5A9 SLC66A2 SLC6A16 SLIT3 SNTG2 SNX3 SOCS2 SPRYD3 SRPX SSR1 ST6GALNAC4 ST6GALNAC6 STEAP4 STK40 STOX1 STXBP1 SYNE1 SYNGR1 SYT15 TBC1D13 TDRD10 TENT5C TEX2 TF TGFBR3 TLL1 TMEM131L TMEM220 TMEM88 TMT1A TNNT3 TOM1L2 TP53INP1 TPCN1 TPO TRARG1 TSPAN33 TSPAN7 TSPYL1 TSPYL2 TTC28 TTC7B TTN TXNDC15 UBE2G2 UBE2J1 UCK1 USHBP1 USP2 VAMP2 VAV3 VIPR2 WASF3 WDR37 WDTC1 WNT10B WWOX XBP1 YPEL1 ZBTB40 ZER1 ZFP3 ZHX3 ZNF275 ZNF503 ZNF835 ZSCAN18 ZSCAN2 ZZEF1
Column: jciinsight-10-174264-s248.xlsx-Table_S9b-Unnamed_10

Paper: PMC11949049 (part 9 of 12)
